Gene lists read by software from the paper's tables and supplementary files (Rummagene). Names were converted to human gene symbols, whatever the organism studied; row order is not kept.

Genes (18): LTBP2 LILRA3 SCAND3 SH3BGRL3 CRTAC1 GUCA2A LGALS3BP HSP90B1 PDLIM1 TXN TFF2 GIP CD5L KIAA1958 CD163 PROZ PRDX6 HPR
Column: v1.xml-Table_2-Protein

Genes (11): HPR CRTAC1 PDLIM1 GIP TFF2 CD163 TXN LTBP2 HSP90B1 CD5L LGALS3BP
Column: v1.xml-Table_3-Protein

Paper: PMC5511087
